Gene lists read by software from the paper's tables and supplementary files (Rummagene). Names were converted to human gene symbols, whatever the organism studied; row order is not kept.

Genes (7): B2M, BTG2, EGR1, FCGR3B, HLA-B, MNDA, TXNIP
Column: v1.xml-Table_1-Gene_name

Paper: PMC2995446
